Paper: PMC13297878
Source: Rummagene, which extracts columns of genes from supplementary tables. Genes are given as human symbols even where the study used another organism, and not in the table's order.

Column: MICC-33-e70076-s002.xlsx-Sheet1-Genes; MICC-33-e70076-s002.xlsx-Sheet1-Genes
Genes (746): ABCC1, ABI3BP, ACADM, ACAP2, ACO1, ACO2, ACTBL2, ACYP2, ADA, ADAM15, ADAM9, ADAMTSL3, ADAT3, ADD1, ADD3, ADI1, ADO, ADPRH, AEBP1, AFDN, AGRN, AHCYL1, AJUBA, AK5, AKAP12, AKAP13, ALDH1A3, ALDH3A2, ALDH4A1, AMPD2, AMPD3, ANGPT2, ANKRD17, ANKRD36, ANKRD52, ANKS1A, ANPEP, ANTXR2, ANXA2, ANXA3, ANXA4, ANXA6, AP1M2, AP2M1, APP, APPBP2, ARAF, ARG2, ARHGAP17, ARHGAP18, ARHGAP21, ARHGAP26, ARHGAP5, ARHGEF16, ARHGEF17, ARHGEF40, ARL1, ARL5A, ARMCX2, ARPC4, ASB6, ATF6B, ATM, ATP5PB, ATP6V1C1, AVEN, AVL9, AXIN1, B3GLCT, BAIAP2L1, BBC3, BBS1, BCCIP, BCR, BGN, BID, BLOC1S3, BLOC1S5, BMP1, BMP2K, BMP4, BMP6, BMX, BORCS5, BORCS8, BPNT2, BSCL2, BTBD2, BZW1, BZW2, C11orf68, C11orf96, C22orf39, C2orf69, CADM4, CAMK2G, CAPG, CAPN1, CARD16, CASP1, CASP2, CAST, CBX1, CC2D1A, CCDC50, CCDC93, CCL14, CCND3, CCNL2, CCT7, CD200, CD38, CDA, CDC37L1, CDK9, CDKN1C, CEP170B, CFL1, CHMP4C, CHPF2, CKAP5, CLCN3, CLIP1, CLPTM1L, CLU, CMC2, CNIH4, CNN2, CNPY2, CNRIP1, COA6, COL2A1, COL8A1, COLEC12, COMMD10, COPRS, COPS7A, COQ10B, CORO7, CPT2, CSK, CSNK2B, CTBP2, CTDNEP1, CTHRC1, CTSD, CUL4B, CUL7, CXADR, CYRIA, CYRIB, CYTL1, DBNL, DCBLD2, DCHS1, DCP1A, DDAH2, DDI2, DDX6, DFFA, DGKZ, DHCR7, DHRS13, DHRS7B, DHTKD1, DHX37, DIP2A, DLG1, DLG5, DMAC1, DMXL2, DNAJB12, DNAJC1, DNAJC10, DNAJC19, DNM1L, DOCK4, DPYSL3, DSP, DSTN, DTNA, DTX3L, EDC4, EEF1D, EFEMP2, EFNA5, EHD4, EIF2B4, EIF3G, EIF3L, EIF3M, EIF4A1, EIF5A2, ELP2, ENO3, ENOPH1, EPB41L1, EPM2AIP1, EPS8, EPS8L2, ERC1, ERG, ERLIN2, ERO1A, ERRFI1, ETNK1, EXOC2, EXOC7, F11R, F5, FAH, FAHD1, FAM107B, FAM120C, FAM219A, FAR1, FASN, FBLN7, FBXO2, FCGRT, FCHSD2, FDFT1, FECH, FGD4, FHOD1, FIGLA, FKBP8, FLNA, FLNB, FLNC, FLT4, FRMD8, FRYL, FSAF1, FST, FTSJ1, FUCA2, GABARAPL2, GALNT1, GALNT15, GBA1, GCC2, GCSH, GDE1, GDI1, GFOD1, GFPT1, GGT5, GIMAP1, GIMAP5, GIMAP7, GIPC3, GLOD4, GMFB, GMPR, GNB1, GNG5, GOLGA3, GOLM2, GOPC, GPAM, GPATCH11, GPR107, GPRIN1, GPRIN3, GPX1, GPX4, GPX8, GRAMD1B, GRAP, GRB10, GSDME, GSK3B, GSR, GSS, GSTM1, GSTT2B, GTF2E1, HADHA, HAPLN3, HARS2, HAUS6, HDGF, HERC1, HIP1R, HLA-C, HMGCS1, HOOK2, HS1BP3, HS2ST1, HSDL2, HSPA9, HSPD1, HTRA1, IFIT2, IFIT3, IFT80, IGSF8, IKBKG, IPO13, IQGAP1, IQGAP2, IQSEC1, ISG20, ITGA6, ITGAV, ITGB3, ITGB4, ITGB7, ITPR1, JAG2, KIAA0513, KIF1C, KIF5B, KIFBP, KLC3, KLHL13, KPNA4, L2HGDH, L3HYPDH, LAMB2, LAMC2, LAMP3, LGALS8, LHPP, LIN7C, LIPA, LLGL2, LMCD1, LOX, LPIN2, LRBA, LRP6, LSR, LTBP1, LTBP4, LYG2, LYPLA1, LYVE1, LZTFL1, LZTR1, MAEA, MAGI1, MAIP1, MAN1B1, MAP1B, MAP2, MAP2K1, MAP2K2, MAP2K3, MAP3K5, MAP7, MARK2, MAVS, MCM7, MDP1, MEA1, MED11, MED4, MEF2A, MFF, MFN2, MFSD6, MGME1, MGST2, MGST3, MICAL1, MICAL2, MLYCD, MMAA, MMRN2, MOSPD2, MOV10, MPDU1, MPDZ, MPP1, MRC2, MROH1, MRPS2, MRTFA, MSL1, MT-ATP6, MT-ND3, MTHFS, MTMR10, MTR, MYLK, MYO1B, MYO1E, MYO5A, MZT2B, NARS2, NCK1, NCOA6, NCOA7, NDUFA12, NEDD4L, NEK9, NHSL2, NIPA1, NMT2, NOL11, NOP9, NOS3, NOTCH2, NPLOC4, NUMB, NXT1, OGFR, OMA1, ORMDL3, OSTC, OSTF1, PADI2, PAIP2, PAPSS2, PARD6B, PARS2, PAWR, PBX2, PBXIP1, PCBP1, PCDHGC3, PCM1, PCYOX1, PDCD6IP, PDE2A, PDIA4, PDIA5, PDK2, PDK4, PDP1, PDPK1, PDZD8, PEAK1, PEG10, PFDN1, PGAP1, PGAP2, PGAP6, PGGT1B, PGM2L1, PHC2, PIAS2, PICK1, PIEZO2, PIGM, PIGX, PIP4K2C, PITRM1, PJA2, PKHD1L1, PKP4, PLA2G4A, PLAAT3, PLEKHA1, PLEKHB2, PLEKHG2, PLEKHM2, PLIN4, PLLP, PLPP6, PLVAP, PLXNB2, PNPLA8, POLD1, POLR2E, POLR2I, POLR2M, POU2F1, PPFIA1, PPIA, PPL, PPM1B, PPP1R13B, PPP2CB, PPP2R2A, PPP3CB, PPP6R3, PRDX1, PRKACA, PRKACB, PRKAG2, PRKAR1A, PRKAR2A, PRKCSH, PRMT3, PRPSAP2, PRXL2A, PSMA3, PSMB4, PTGES3, PTK7, PTPN14, PTPN2, PTPN6, PTPRB, PTPRS, PWP1, PXMP2, PYCR1, QRICH1, RAB14, RAB23, RAB2A, RABGGTA, RAD9A, RALGAPA2, RANGAP1, RAPH1, RASGRF2, RASIP1, RASSF2, RBM19, RBM3, RBM38, RCN2, RDX, REEP1, REEP4, RELA, RELN, REXO2, RHOA, RHOB, RHOJ, RHPN2, RIC1, RICTOR, RILPL1, RIN2, RIPK2, RIPOR1, RMDN2, RNASEH2C, RNF14, RNF167, RNF34, RNH1, ROBO1, ROMO1, RPL10A, RPL11, RPL12, RPL13A, RPL18A, RPL23, RPL30, RPL36A, RPL4, RPL7A, RPL8, RPLP0, RPS12, RPS14, RPS18, RPS29, RPS3, RPS5, RPS8, RTF2, RTN4, RUFY3, S100A11, SACK1H, SAMD4A, SBF1, SCAMP1, SDCBP2, SDHAF4, SEC14L1, SEC22B, SEL1L3, SELENOO, SETD7, SF1, SGPL1, SH2B3, SH3D19, SH3GLB2, SH3PXD2A, SH3YL1, SHKBP1, SHTN1, SIGMAR1, SIRT5, SLC12A2, SLC25A1, SLC25A44, SLC2A1, SLC30A3, SLC39A14, SLC4A2, SLC66A3, SLC9A7, SLFN5, SMAD1, SMG9, SMIM7, SMPDL3B, SNED1, SNTB2, SNX15, SNX25, SNX27, SNX33, SNX5, SNX7, SNX8, SNX9, SPAG1, SPARC, SPINT1, SPINT2, SPOUT1, SPTB, SRGAP3, SRGN, SRI, SRP68, SRPX, SSU72, ST14, STAM, STEAP3, STIM1, STIM2, STK10, STK24, STOML2, STRBP, STRN3, STRN4, STT3A, STT3B, STX16, STXBP2, SUCLG2, SULT1C4, SYNM, SYNRG, SYT1, SYTL4, SZT2, TANK, TAPBPL, TBC1D15, TBC1D4, TCF4, TES, TGFB1, THBS1, THSD7A, TIMCC, TIMP1, TIPE1, TLE1, TLL1, TLN1, TM9SF1, TMC4, TMEM100, TMEM248, TMEM263, TMEM69, TMOD3, TMUB1, TMX4, TNFRSF10C, TNFRSF21, TNS1, TNS2, TOMM34, TPM1, TRAPPC13, TRAPPC6B, TRIM16, TRIM25, TRIM65, TRIP13, TRMT1L, TRNAU1AP, TSC22D2, TTC1, TUBB2B, TUBG2, TWSG1, TXNRD2, UBE2D1, UBE2G1, UBE2O, UBE2Q1, UBE3B, UBFD1, UBR4, UBR7, UBXN6, UBXN8, UCHL3, UCHL5, UFSP2, UGGT1, UMPS, UNC13D, UNC5B, UPP1, UQCC2, UQCC5, UQCRH, URM1, UROD, UROS, USP13, USP25, USP9Y, UTRN, VAMP3, VAMP8, VARS1, VCL, VCP, VPS13B, VPS45, VPS50, VRK2, VTI1A, VWA8, VWF, WARS1, WASF3, WASHC5, WDFY1, WIPF1, XRCC1, XRCC6, YBX3, YIPF2, ZCCHC3, ZCRB1, ZEB1, ZFP91, ZFYVE1, ZMIZ1, ZNF185, ZNF609, ZWILCH
